Gene lists read by software from the paper's tables and supplementary files (Rummagene). Names were converted to human gene symbols, whatever the organism studied; row order is not kept.

Genes (2347): RIOK3, AFDN, MVP, GRAMD4, MT-ND4, DEPTOR, CD74, KIAA1217, PER1, NRP2, CDK6, LRP1, MYO1E, MAP3K5, NEK7, PSMC6, ATP6V0D2, PCCA, FAM111A, SAMD8, DYRK4, MS4A7, CD300LF, PTBP3, HUS1, PIK3AP1, SESTD1, PLA2G7, XRRA1, CEP152, CD86, STAB1, WNK1, GNS, OGDH, PCSK5, NECTIN3, FAR2, CD84, AKR1A1, STAG1, CHN2, OSBPL11, AGPS, CLEC4D, NAA20, UBE2B, TANK, IL6R, ACP3, PAQR3, PIWIL4, MTIF3, ZZZ3, H2BC18, SENP6, PIP4K2A, TTR, GTF2F2, EXOSC10, APBA2, LY86, GLCE, COX8A, S100Z, CTSS, PLEKHM1, AIG1, CSGALNACT1, PICALM, WIPF1, JAM2, CABLES1, SMC6, PHIP, PEA15, CDCA7L, BCAN, IQGAP2, CNTN1, SGIP1, UAP1L1, SKIL, TRIM73, CYP4F3, TMED10, ORC1, MT-ND3, PPM1K, ALAS1, AKT3, GAS2L3, NSRP1, YTHDC2, PSAP, MXD4, MAPK14, MCOLN1, CNOT9, SNX13, RBM47, NLRC5, SUCNR1, PTAFR, BCL2L11, PPHLN1, LPAR1, LYPLAL1, ZC3H12C, C11orf65, DDI2, HK2, PRKCA, SLC22A23, OLR1, SLC6A6, KLC4, MYOF, CRYL1, GCH1, MT3, TBC1D23, IL6ST, PTPRJ, PSMD1, OGA, HIVEP1, DOCK4, DAAM1, TTYH1, RGS19, SVBP, ATP2B4, HSPA6, APLP2, NT5C2, METTL25, PTPRM, FNIP1, GNA15, CD81, TNPO1, NLRC3, SPTLC3, CAP1, SYK, GABBR1, RB1, SON, LRGUK, LPAR6, B4GALT5, METTL21A, ACTN1, MGLL, RAB37, FGF14, BTBD7, RNF115, DMXL2, EIF2B1, RHOBTB1, KPNA4, KCNC3, ACER3, FABP4, CYBB, RBMS1, TNC, SLC7A8, PCBP2, TMEM106A, ITPKB, UBASH3B, PHF11, SNCG, SRGAP2C, LAMTOR4, SOAT2, CD244, NRCAM, MREG, DEGS1, SYNJ2, PLGRKT, ZNF608, SAMSN1, STX8, DNAJB14, CD44, PLEK, IVNS1ABP, C1orf162, GTPBP2, ATP8B1, RPS6KC1, DNAJC1, WDPCP, ARHGAP22, CPNE8, RBM6, CEBPD, GSR, LY9, ACLY, ASTN2, INKA2, DNMT3A, NFYA, NCOR2, RPGR, SCRN1, CD83, XAF1, AHNAK2, UBE2E1, SLC36A4, GALNT11, TBC1D5, AMZ1, LIMS4, MICAL2, IAH1, PLCB4, JARID2, EPHB2, ASB2, KCNE1, HUWE1, ERCC1, ANKRD36, NDUFS7, LRRC39, FKBP5, ARHGEF12, COLEC12, HMCES, TMC7, RAB31, VAV1, FOXO3, ZFYVE9, UTP3, PDGFC, MCOLN3, ENG, NPEPPS, TMCC1, S100A4, CDH23, ETFA, UQCRB, OSBPL1A, MTHFD1L, TMBIM4, ACOT11, NUMB, LIMS1, OSGEP, CECR2, RHOBTB3, TANC1, STX7, NCOA2, CERK, TLE4, ALKBH1, RIMOC1, TAB2, PAG1, INPP5D, FNDC3B, ZC3H11A, ADAMTS10, WSB2, PIK3R6, TNIP2, VAT1, SLC3A2, PPP2R5E, GCLM, ADCY9, PLPP1, TUT7, C19orf38, ASXL2, FNIP2, NUAK1, MEF2C, UTRN, TRIM14, AAK1, MS4A4A, ERC1, ARRDC2, MITF, CPM, PIAS4, LARGE1, FGF2, ST18, ZNRF2, ADAM10, PCP4, SLC27A1, ANKRD49, REV3L, CHCHD3, FBXL20, INPP4B, PARVB, PLXNA2, THADA, KRI1, MARK3, SMAD1, COMMD3, RASSF4, TMIGD2, CBLB, RPL14, CPVL, ATF7IP2, EPB41L3, CDC42SE1, UBAC2, TFEB, FCRL1, HPF1, TRPM1, DIP2C, MAST4, TRPM3, OR5V1, HS3ST1, PKIB, CTSB, FNBP1, FPR3, MAPRE2, CPEB2, ZMAT1, GALNT6, RPL28, GJA1, PTPRD, SERP1, GOLGA6L7, PRKCH, RPA3, TGIF1, LCORL, FRMD4B, SERPINE1, ZEB2, PEAK1, NOSTRIN, FRY, RTN1, STAT1, FYN, CPE, ADGRE2, B3GAT2, VMP1, PRRG4, NVL, CHPT1, KCTD12, ACAP2, AGTPBP1, ABCB4, CCDC192, MAP3K2, TRPS1, YBX1, IQSEC1, SPP1, NRF1, SORBS3, RNF149, RPS6KB1, CCSER1, ITGAX, FAM13B, ARAP2, FBXO7, OAS1, LRMDA, DOCK5, USP34, CCND3, SPATA13, IRF8, TMEM165, OPHN1, CEP170, ARFGEF2, ARHGAP4, LRPAP1, SLC38A6, LRP12, ETS1, SF3B1, PTPN18, P2RY6, BIN1, MLLT6, PCED1B, ANXA5, MLLT3, DNAJC10, FOXP2, DENND1A, RAB14, HIVEP3, HNRNPA2B1, USP3, FLVCR2, RAB42, RESP18, FOXP1, KLHL6, BNIP3L, CH25H, SLC4A4, PARP4, SMYD3, TSPAN5, CAB39, KCNMA1, SSH2, PIK3CG, RPL23A, HOOK3, LARP1, RNF130, SQSTM1, GSDME, SRSF2, WASHC5, MT-CO3, USP24, SPRY2, TRIM36, P2RX7, SNX32, GNPTAB, CEP128, OSBPL3, FAM120A, PARP8, TAF1D, CMYA5, PLAG1, PDE9A, NCAN, FGGY, AHCYL1, ZEB1, FLVCR1, CCDC40, PACSIN2, PSD3, AHNAK, FABP5, NAIP, SPAG9, SFMBT2, PHACTR2, HS3ST3A1, ATP2B1, UBXN2B, MIS18BP1, GALK2, FBN2, ULK2, C3AR1, DENND2A, H2AJ, CTNNB1, GCNT2, PIAS1, SNX10, CDC42SE2, GYG1, ATAD2B, CLASP2, WDR7, RAP1A, ANKS1A, HLA-DQA1, FAT3, DENND11, PGM5, CD53, MEIS1, PPM1L, RPS28, CRLF3, NUP210, FGD4, DOC2A, MSRB1, CDKAL1, RNF150, MAX, TCF12, LPL, ARNT2, PBX3, EPB41L2, TRPM2, KBTBD12, RSRC1, FNBP1L, TEC, FCHO2, SNX24, SLC44A1, CRTC3, SOAT1, HTRA4, TSC22D4, DAB2, DUSP10, ENTPD1, SH3RF3, GK3, CD63, ATL3, RNF138, SPECC1, DAP3, JAZF1, ARHGAP21, MORC3, RALGPS2, TTC3, PARD3B, PLCXD3, SLC36A1, LDLR, UBE2E2, SCAF8, GAREM1, ANOS1, ZNF644, C9orf72, LDLRAD4, GPCPD1, GRM7, MLLT10, LYST, TMEM178A, HNRNPDL, ITM2B, TBC1D16, SMAP2, MRC2, ZRANB2, LATS1, CORO1C, KRR1, PLEKHA1, TNF, GUCY1A1, FTL, RAF1, MTUS1, ADCY3, IFT88, ANKRD13A, NCOA7, COMMD8, HSPA1A, GNL3, CADM1, MIA3, GOLGB1, OR3A2, CSF3R, RGS18, A2M, MFSD11, CSMD3, NHLRC3, ACSL1, MARCHF3, ENHO, SH3BP5, RMDN1, SPIRE1, PRTFDC1, RNF2, SLC41A2, ATP1B2, ARHGAP15, CYRIB, SIGLEC1, PHC2, PRKCE, DDHD1, KLF7, SELPLG, BEND6, TMED2, FER, ENC1, PPM1H, STAT2, DDX39B, GCC2, PLXDC1, RHBDF2, GALC, DRAM1, ZNF503, GTF2B, TMEM119, NEDD9, TUBA1A, WDFY4, SYNDIG1, PPP6R2, SSH1, TGFBR2, RAB3GAP2, RASA4B, OSBPL8, OXT, UBXN4, PAM, ARPC5L, DDX24, TF, NBEA, H2AC18, SRPK2, APOE, DERA, TBCA, LGMN, PNRC1, MYO10, KIF13A, CLCN7, ALG13, ZBTB16, EYA2, APBA1, IFNGR2, ZFYVE28, CCR5, ADAP1, B2M, IDH2, ADAP2, TSPAN14, RAB9A, ALDH1A1, LILRB1, TFCP2L1, TMEM184B, KCNQ1, BIRC7, ZFAND3, RPS25, DEF6, NLRP1, OPTN, ITCH, CAPG, ACACA, SLC31A2, ARL11, ARHGAP5, APBB2, ITGA5, ACOX1, CHLSN, PTPN14, STMN1, DIAPH2, PTPN1, B3GNT5, PTPRZ1, CERS6, SGK1, SLC19A2, HSCB, MIEF1, PILRA, TBC1D22A, KLF3, INSYN2B, HDAC9, IKBKE, CEP162, BBX, BLNK, PPP1R21, RAB39A, BTN2A2, SDCCAG8, ST8SIA4, GK, RASA3, SORT1, LRRC4, BLTP3B, SASH1, FGL1, H2AZ1, PLXNA1, RIC1, SMCHD1, MCF2L, TPM4, ARRB1, CXCL16, PCNX1, MYO9B, XPR1, SNTB1, PTPRG, STK17A, APP, ADAM33, ARID1B, CFTR, EPRS1, FCGR2C, TNS1, RAPGEF5, TPCN1, DAGLB, MYO1C, UBE3A, PSME4, ST14, RFC2, ZNF367, ZMIZ1, ZFP14, MBP, CEP164, GALNTL6, NRG3, PARVG, CD163L1, TTC39C, OFD1, ZNF609, GNAQ, SLC7A6, PACS2, PHF21A, CASK, BBS9, APMAP, HPGDS, TRIM13, DDX31, DDX5, SNX18, CHD1, REPS1, EIF4G3, RIN2, NTN1, FYB1, USP53, LMBRD1, IL17RA, SLC15A2, VIM, IMPACT, ST13, PATL1, GRM3, TRIM6-TRIM34, PTEN, CSTB, SRSF5, XRN2, UBAP2, PPP1R12B, MILR1, PMEPA1, GPN3, CHD7, MDM2, MAMDC2, SH3PXD2A, SEMA6D, KLHL5, YARS1, BRINP2, TPK1, RAB7B, PPARG, EXOC4, ARIH1, PLIN2, MED12L, CD274, SMAD3, PCNX2, SWAP70, PWWP2B, TIAM1, HIF1A, DOCK10, PIBF1, SLC47A1, PALD1, TENM4, RNF11, NRG4, SPATA6, CDYL, SNX27, ANKH, DDX50, ZNF490, MALSU1, ANKRD33B, NAP1L5, AMDHD2, CHCHD6, AP3B1, MAL, CYTH1, CEBPB, POC1B, ZFP69, PYGB, RORA, PLD3, FKBP15, ELF1, MOB1B, DRAM2, IL10RA, MERTK, PLEKHA2, NPAS3, AIF1, CACNA1D, ALDH2, RNASE1, SRGAP1, H3-5, RAP1GAP2, AP2A2, NOL4L, RASGRP3, CHST2, LITAF, RPL32, SP110, MNMIP1, NPC1, SDCBP, GTF2I, ENO4, NAGK, CKB, ITGAV, GSAP, EPHB1, TLR2, SLC22A15, GGA2, SLC15A3, MAP3K20, UGCG, AKIRIN1, GNA13, TCF25, SRRM2, SPI1, GOLIM4, NAA50, MSRA, AKR1B1, NT5DC1, SPARC, TPST2, ALOX5, LTA4H, PCM1, LDB1, BCL2A1, HNRNPD, RGS7BP, PLAT, EYA4, PIK3IP1, HNRNPLL, ATG16L2, MYO1F, VAV3, ST6GAL1, FRRS1, KIF13B, IL18, SUGP2, AP1S2, NTRK2, MGAT4C, KCNIP3, CLEC2B, STAM2, SKI, CYBA, ADAM28, N4BP1, RETREG1, VSIR, HSP90AB1, OTOA, RASGEF1B, LAPTM4A, CADM2, SMAD2, MAP4K3, SOX7, STMN2, BAX, NUDT13, GCA, BAIAP2, TUBB2A, CYTH4, RPL12, HLA-DQB1, ARFGAP3, TPP1, DYRK1A, CD2AP, BHLHE40, USP50, PELI1, ATF5, PPFIA4, IKZF1, QKI, PLPP3, SNX8, ARF1, SPRED1, SLAMF7, IGSF6, CCDC9, BTRC, ABCG1, RSRP1, GALNT7, TBC1D12, IGF2R, CTSA, LIFR, HS2ST1, GSTM2, PLAGL1, RBM19, ATP6V0D1, MTURN, FAM114A1, DOP1B, ITGAM, CHST11, FNDC3A, INF2, RTN3, TAX1BP1, ANKRD6, PDE4D, TXNIP, COTL1, KCNRG, FGF20, OPRM1, GATM, TNFSF8, ARHGAP45, ESR1, NELFCD, SUSD3, PTGS1, ACTR2, MS4A4E, RNASET2, HGF, ARF4, SH3BGRL, CALM1, ARHGAP26, AKAP11, EML1, STK3, MKNK1, TNS3, MEMO1, NEU1, SSPN, PTN, NKTR, DDX6, CEP350, IGSF10, TTYH2, SMURF1, LCP1, HMGCL, PACS1, DKK2, NR6A1, DENND6A, MTSS1, DAPK1, CSF2RB, OSTF1, RUFY1, NEMF, NFIA, MYO18A, SLCO2B1, ABCC4, PSMB2, FILIP1L, SUMF1, ZFYVE1, UVRAG, SRR, CCNL1, ZFAND2A, TMEM266, SLC7A1, SRP14, PTGDS, CD48, ZMYND11, GAK, GLA, TBC1D2, ANKRD44, RGS1, IGF2BP3, TMEM178B, SLFN5, USP45, MEST, ELL2, PPP1R10, TCF7L2, DNASE1L1, LRCH1, MLXIPL, PSMA1, AGMO, FUS, LARP4B, NHSL1, USP12, PGCKA1, RAC1, MARCKS, NCKAP1L, METAP1D, NDRG2, NISCH, CEP68, ACTR3, ZFP36L2, STK38, ATP5MF, GPD2, TRIM63, LGALS3, REXO1, CMTM6, TUBGCP4, WWP1, EMID1, SCN2A, CLEC17A, VRK2, NSMCE2, LST1, VPS29, UNC93B1, CD22, SLC25A29, SH3PXD2B, PDGFA, DGKH, DAPP1, SLC20A1, BRD3, PLD4, SLK, PTPRC, SLC38A4, PLEKHM2, MMP24, BANK1, EIF2S2, PMP22, ZNF532, DHRS9, APPL2, TFRC, PRMT2, HNRNPU, SMURF2, PLXNA4, TMOD3, KCNQ3, H2AC6, TMEM52B, ARHGAP10, GALNS, NCEH1, DPYD, FBRSL1, TNRC18, MSN, DPYS, RNF14, NRP1, GPS2, MAPKAPK3, IVD, RRAGD, NLN, PTPRB, DGKZ, RGL1, IRAG2, FHIT, ANKRD12, NAV3, TMEM135, RPL13, ZC3H12A, BMPR1A, DISP1, HNRNPA3, BAZ2A, RERE, GASK1B, CAMK1D, ADAMTS16, BACH1, MVB12B, YWHAH, MT1M, MSR1, TUBGCP5, STMP1, RNF128, MSL3, GABARAP, ADGRG1, SMIM35, AFF1, ZDHHC14, KCNIP4, MED13L, DENND4A, F11R, CLIP2, TBC1D1, SESN3, RMND1, GALNT3, AGPAT5, DNASE2, ARHGAP12, SH2B3, GPR65, GARNL3, ATF3, CST3, MGAT5, TCF4, RPS6KA1, CEP112, BCAT1, KLHL29, SLC39A10, PLEKHF2, NCAPG2, TBC1D10A, ITPR1, PIK3CD, DPP7, DDX1, CENPP, HSD17B14, EMILIN2, KCNK12, FMN1, CR1, CACNB2, KIF16B, FCHSD2, ARHGEF6, FXYD5, AHCYL2, ABCA2, CORO2A, C12orf75, PRLR, CDK17, HERC2, MS4A14, EXOC5, TMEM87B, UNC13B, CCNY, XYLT1, SLIRP, CDO1, FAM216A, YES1, ALCAM, WBP4, ANTXR2, ARPC5, JAML, WDFY2, NACA, WASHC2C, MLPH, ATP6V1E1, PIK3CB, LRRC27, ZFP36L1, TMCC3, ULK4, PID1, TENT2, RGS10, HEBP1, CRIM1, STX6, SETX, DOCK8, VPS26A, TPM1, GOLGA8A, WHRN, XBP1, HDAC4, HLA-DMA, CPD, SLC1A2, ANKHD1, EFR3A, KCNMB4, SPIN1, ARHGAP18, IQGAP1, BABAM2, DTX3, HEATR5B, STARD9, CNRIP1, ERCC6, USP6, SULT1C2, ACVR1, PCIF1, HEXA, CCL4, SLA, GALNT2, GRB10, PDE8A, FAM168B, GDI2, NEDD4L, DSCAM, ITGA6, SMARCA2, ARMH4, SLC24A3, RENBP, SLC2A9, PLD1, PRUNE2, ARID3B, ANXA4, HMGN3, TRIM22, U2SURP, ITSN1, R3HCC1L, MTHFS, PAXBP1, EPS15, SLC16A10, OTULINL, PKIG, SLC4A8, CIPC, COP1, IFNGR1, SGPP1, EXOSC8, TBXAS1, CLN3, PTMA, NCK2, PRIM1, ARHGAP6, TLR7, ARL15, ZNRF3, PUM1, ARHGDIB, CTC1, RDH5, TTC9C, SOCS6, EPC1, UBAC1, DENND1B, GEM, TNFRSF21, LRRFIP1, P4HA1, ZNF710, MAFB, CASS4, NRIP1, PLXNC1, FRA10AC1, LYN, ACSL4, RFTN1, NKAIN4, BOD1L1, FBXL17, KDM3B, JAK2, TNFSF13, TNFSF10, ATP8A1, ALOX15B, TMEM163, GAPDH, CTSD, UST, TAL1, GSK3B, TRPM7, CYFIP1, TNFRSF14, EIF4A1, HIGD2A, KDM3A, RAB8B, SRPK1, MAP3K3, TRAF3IP3, PKP4, PPM1E, CAPN15, MED7, ARHGAP24, MBNL1, MIA2, CDC42EP3, CDK14, CAPZA2, CLTC, ZFR, CX3CR1, TPI1, CPEB4, VPS18, PIKFYVE, AGO4, WASF2, HTT, DPEP2, SGK3, ARL6IP5, DLC1, SLC35G2, NLRP3, ATOSA, DHRS3, UPF2, PLXND1, CTNND2, P2RX4, FAM135A, GRID2, NABP1, FAM241A, WASHC4, MAML3, SSBP1, AXL, ATP13A2, CD5L, AHI1, GRB2, ZNF704, NEK6, SF3B3, SERPINB9, SGCE, RNF144B, LILRB3, SLIT2, ASXL1, BEAN1, GRAMD1B, GSN, ZMYM2, UNC5C, REDIC1, N4BP2L2, PNPLA7, UPK1B, PACRG, IL15, TTC7B, NAV2, CXCR4, ESRRG, NCKAP5, EVI5, RAB11FIP2, LPCAT2, CYP27A1, SGPL1, RPL36A, RAB20, HSPA9, MMP12, KCNK13, TRAK1, LYSMD4, ABR, CLASP1, DNA2, TEKTIP1, GAL3ST4, FAM91A1, GPM6B, PRRG1, MAPKBP1, TNFAIP8, KATNAL1, SHB, RASAL3, BNC2, CFAP74, GPATCH2L, BMP2K, ALPK1, LIN52, MYO18B, ATP8B4, MFSD1, NCOA3, PDE3A, CREBRF, RASSF3, LUZP2, PRPF39, LPP, NLGN4Y, SRGAP2, GRK3, SYT11, ZNF518A, GLRX3, ANXA2, VPS8, USP9X, MAN1C1, MAST3, JAG1, COX20, MTDH, RNMT, MTMR3, ST3GAL5, MMS19, ATF6, ADGRG3, FCGR2A, EXOC6B, PDS5A, RAB3IL1, ELF2, TECPR1, ZSWIM7, BCAR3, C10orf90, TRIO, CLU, GTF2H2, MRC1, RUNX2, UHRF2, BCL2, GOLM1, ABCA9, ERBIN, SNCAIP, GPR34, SPIDR, FOXN3, LAMP1, MNAT1, PFKFB3, SCARB1, EHMT1, SYNGR1, CELF2, GNG12, CPED1, PPP1R12A, CHD9, ETV5, DLEU7, PAN3, AOPEP, IER3, BIRC6, GNAS, GCLC, NAMPT, ACP5, CTNS, CACNA1A, CREG1, SERINC3, ZSWIM6, SLC4A7, ARHGAP32, C1QB, KIF20B, TLR10, ZNF407, TMBIM1, ATP6AP1, SLC16A6, RAD51B, FBXL3, HTRA1, PIP5K1B, P3H2, GFOD1, EIF5, CMIP, TNIK, BICRAL, TMSB4X, TNKS, NFATC2, YWHAG, SIPA1L2, FOXN2, LRRFIP2, RAB40C, GOLGA4, CYSLTR1, RAPGEF6, JKAMP, GPRIN3, UTP6, TEX2, MCM9, PRRC2B, RPS23, CCNL2, PHF3, DENND4C, CTSZ, RABEP1, COQ5, PLCG2, HERC4, PPFIBP2, DOCK1, FARP1, TMEM273, CEMIP2, ANKUB1, TRA2A, CERT1, UCHL1, FAM20A, CCDC50, NTM, TCHP, ZNF362, CCM2, KIF1A, CCL3, ADGRE5, SPNS1, ATM, MAGI1, SLC25A13, CFL2, ANPEP, SRSF7, SLCO3A1, ARHGAP35, SNX29, SPEF2, KNOP1, TNKS2, CRYBB1, CDC14B, CLIP4, MFHAS1, LIPC, RGS12, CNTNAP2, SAMD9L, GPM6A, ACTR3B, EBF3, CFLAR, IMMP2L, E2F3, FBLIM1, ATP6V1B2, ANKRD28, ERMAP, FIRRM, SLC29A3, SOX5, SLC7A11, TSPO, ZNF652, PLCL1, VPS13B, TLN2, SPDYE2, SRGAP2B, MESD, SORCS1, FMNL2, RPL31, WLS, LIMA1, GNB1, ENOX2, SLF2, LTC4S, DAB2IP, CARNS1, OTUD7B, MACROD2, BHLHE41, ATP6V1C1, MCTP1, MROH1, SNCA, PWWP2A, SERAC1, PLAU, RAPH1, ARID5B, P2RY14, ABHD15, PKP2, JUN, GGT5, HCLS1, MPHOSPH8, ARHGAP17, FAM177B, FRMD4A, EPC2, DOP1A, IGF1, EML4, RAI14, OSBPL6, SLC5A3, LRRK2, CNDP2, GPR137B, SLC11A2, BICD1, BACH2, TIPARP, MT-CYB, PYGL, GOLGA5, NPC2, ABCA1, PTPRE, SLC9A9, SHISAL2A, RNF19B, SEMA6A, HSD17B4, ITPR2, KCND2, MEF2A, LCP2, LONRF3, COL27A1, ITM2C, VPS26C, KLF6, MNDA, PRKG1, GIMAP4, MCOLN2, MT-CO2, CCDC200, MTA3, TYROBP, BCL2L1, ARGLU1, AZI2, VPS13C, SPECC1L, GIT2, LRRC8C, LHFPL2, GDPD5, ELK3, RBPJ, ENPP1, SLC9A7, GLIPR1, CD4, MGAT4A, RAB21, CHSY3, PHF14, MCF2L2, AFF4, TMEM192, CSF1, OTULIN, TANC2, ITGA9, ABI2, OGT, CTTNBP2, C3, RABAC1, ELMO1, XDH, BIN2, UBR5, NME3, PRR5L, NTPCR, TSC22D3, OSTM1, FGD3, ZC2HC1A, ZNF438, MAN2A1, PLAUR, TMEM156, RPTOR, ROCK2, NINJ1, PPWD1, SELENOP, NPL, C3orf70, FBXW7, DGKD, DTNA, VDAC1, ASTN1, ATP6V0B, ARHGAP25, SLC2A1, PRKACB, IFNAR1, REEP5, MAML2, WDR91, DIPK1A, ADGB, SIRAL2, MON2, ZC3H3, CMTM7, SAT1, GRN, BICC1, KIDINS220, GLIS3, CHKA, DIP2B, VPS35L, BCL6, CXCL14, SCIN, RELL1, TMEM140, SH3BP2, NRXN1, SORL1, SGMS1, STRBP, DST, TLK1, IGF1R, RRAGC, SETBP1, MAP3K1, GPR157, SH3GL1, RAB1A, SIPA1L1, DNAJA3, CRACD, UBE2N, CSAD, PIM1, RNF166, ANK2, ABI3, BAZ2B, EEA1, ABL2, MACROH2A1, SYT17, MAK, KLHL18, NIPSNAP3B, LRBA, VSIG4, GBE1, ZFYVE26, NUFIP2, AGO3, SCAMP5, FTH1, RNF17, PANK2, FUCA1, ADRB2, PDCD1, HECTD2, PTGER4, RPS24, ATP1A2, SIPA1, EPM2A, NUPR1, LAMP2, HPSE, AGK, VPS41, SLC18B1, GAB1, RAPGEF1, COG5, PTK2B, LRRC8D, ELAVL4, FAF1, TRAFD1, ZNF655, MFGE8, TNFRSF13C, FGF13, CDS2, APOC1, GIMAP8, DOCK9, OXCT1, VPS13D, INSR, SLC2A3, ADGRB3, SEMA4D, CDC37L1, CHIT1, SLC39A12, TCIRG1, UBAP2L, ZFAND5, AGPAT4, LAPTM5, HECTD1, UTP11, SMAD6, CPPED1, LRRC58, BFAR, KLHL24, LAIR1, SCOC, EMB, ZNF804A, ARHGAP39, ACTB, SYT6, FGD2, LRP1B, ZC3H15, ABCC5, MBOAT1, SBF2, CST7, TFEC, GNAI3, IFITM10, ACACB, TLR1, SP140, BCO2, DPYSL2, RAP2A, RNF216, ST3GAL6, SRGN, DDX17, DCAF17, SKAP2, SYT1, DCUN1D3, RALGAPA2, CTTNBP2NL, MGAT1, NOTCH2, MAF, DRG1, CTSE, NSD1, CHST8, ANXA7, TM6SF1, ALKBH2, PLEKHM3, SETD5, TXNRD1, P2RY13, EEF2K, ITGB5, WDR33, CRIP1, AZIN2, REPS2, MICAL1, PSMD2, STAC2, SSBP2, IGSF21, FGFR2, TEP1, BLVRB, ABCA5, TLN1, EDNRB, STX3, ATRX, RILPL2, HDGFL3, CREB1, FBXO32, FYCO1, ATE1, MFSD12, PRDM11, RAB11A, MT-ATP6, WDFY3, ESYT2, LRRK1, SPNS2, HS3ST2, RUSC2, LAT2, USP6NL, KIF26B, IDH1, ERN1, TRANK1, ATP11A, SND1, GNG2, MAP3K8, RTTN, MPP1, DTNBP1, RPS6KA2, GLDN, DLG2, PNN, TMEM51, TSPAN18, SLC23A2, CNOT2, R3HDM2, CUX1, ASAP1, ZFHX3, RNF125, DDIT4, P2RY12, ARHGEF40, RUBCNL, LPAR5, CLK4, XKR4, ARL5C, KDM7A, MCL1, FAM219A, CD163, LDLRAD3, HEATR5A, CCBE1, TNFSF12, KCNAB2, MT1G, EPAS1, NRDC, ARF5, DNAAF9, SHOC1, TENT5C, SCAMP2, PGAP1, BICRA, GNPDA1, QTMAN, ARMH3, ITGA4, SPATA1, AP3S1, CUL1, RPS6KA5, RBMX, APC, GALNT10, PWWP3A, NEFL, SLC2A5, APAF1, CACNB4, TNRC6B, CAPZB, PLA2G4A, TGFBR1, LUZP1, RTN4RL1, PKN2, FMNL3, FFAR4, MS4A6A, CTBP2, ATP8A2, RTCB, ASCC3, KMT2C, GAS7, KCNJ5, APBB1IP, TMSB4Y, PPARD, CCN2, PLEKHH2, RASA1, ECPAS, LRP6, HMGB1, TULP4, LRIG1, VAV2, OPA1, MAP2K6, RUNX1, RAB7A, STOM, PLIN3, PYCARD, ARMC2, NOS1AP, USP37, CSF1R, SLC38A12, SAMD4A, ATXN10, DIP2A, CHFR, LSAMP, PIK3R1, PCDH9, PELI2, ARL8A, NKAIN3, NHSL3, NFE2L2, RYR1, FSCN1, HAGHL, RAP1GDS1, PGPEP1, NBEAL2, KYNU, TPRG1, FAM117B, WDR44, RFC3, LENG8, ANKRD36C, GPNMB, TRIM35, PDPK1, SNTB2, CSF2RA, KHDRBS3, NUDT3, PRKCB, SLC25A37, RCSD1, PRPS2, SH3KBP1, ASAH1, MYO5A, H3-3B, ATP10A, GAB3, MT-ND2, CLN5, ZNF589, CARD19, KPNA3, ZBTB38, OAS2, CELF1, AGO2, PDE3B, FGR, TMEM117, WSB1, ADAMTSL2, FLT1, OGFRL1, SERPINE2, SDK1, CLIC4, HAT1, CTNND1, ACY3, AGPAT3, CHSY1, MYO6, PREX1, HEXB, ATP2C1, STON2, MYO1B, ST8SIA6, THOC1, SMS, MED15, S100PBP, TACC1, CDC42BPA, RNF13, SERINC5, TSPAN7, SRRT, PNISR, GLUL, SESN1, MMRN1, PI4KA, PRDX1, LINC02798, SLC8A1, RNFT1, SACM1L, TMEM179B, SLC25A24, ATXN1, TAPT1, CEP70, TIPE3, ATP5IF1, FGFR3, COLGALT1, RNF213, SLC11A1, CPQ, HMGN1, AFTPH, NT5C, CDR2, SPEG, LMO7, ATP6V1A, ERICH1, PTCHD1, PLXDC2, SEC24A, STAG2, ATG7, NEK3, MRTFA, HPS3, RANBP9, NXN, AUTS2, DENND2D, RASGEF1C, IARS2, AQP4, RALGPS1, PIAS2, RPS19, LILRB4, TMEM255A, MAP4K4, TIMP2, GPC5, CLMN, SRSF11, EVL, CD300LB, TTC28, NSF, PCYT1A, CD9, PLEKHO1, CAT, AKAP13, ASCC2, IPO5, RAP2B, ARID1A, RESF1, STING1, SALL1, FAM168A, SLC6A11, PLCL2, RREB1, MYO1D, ATP6V0A2, MICOS10, RUFY3, SNX30, CSNK1G1, GGTA1, DISC1, SLC31A1, ARL8B, LIPA, ADCY7, YAF2, MYCBP2, ARSB, SHTN1, NFIC, SCLY, RBFOX1, FAM20C, ST6GALNAC3, EEIG2, NCOA4, MYO9A, MAN1A2, APOBEC1, MAN1A1, IRAK2, PDE5A, SLC18A1, USP15, KITLG, ATP5PO, ECHS1, PKD1L2, RASA2, CDK8, TPM3, GRM1, NRAP, HTR2B, SLC38A2, ATP2A2, TNFAIP2, CACUL1, AKAP10, MDFIC, PDLIM5, SLC1A3, SNTA1, XPO4, HS3ST4, CPEB3, PBDC1, INTS6L, TBC1D9, TJP1, PPP1R9A, SLC50A1, TMEM65, RASAL2, IQCJ, WWP2, KLF12, SF1, ALKBH5, CD300A, KLF9, AOAH, HSPA8, HPGD, MTHFD2, MTCL2, DCAF6, TAOK3, TBC1D4, TRIM2, HHEX, MRTFB, RPL24, RDX, HELZ, MPZL1, HSP90B1, FLI1, STARD13, CLYBL, SCPEP1, CNOT4
Column: 41586_2025_9477_MOESM3_ESM.xlsx-Supplementary_Table_16-Mouse_vs_Human_Sandhoff_Disease_Microglia-_Figure_7F

Paper: PMC12545202 (part 2 of 2)
